Paper: PMC10984048
Source: Rummagene, which extracts columns of genes from supplementary tables. Genes are given as human symbols even where the study used another organism, and not in the table's order.

Column: media-1.xlsx-SuppTable3_COLO829-hg38_cancer-Unnamed_7
Genes (21): ANKLE1, ASIC3, DMD, EPHA5, FHIT, GRM8, IMMP2L, ITIH5, LARGE1, LHFPL3, LINGO2, LRRC3B, MACROD2, MAGI2, MKRN3, PMS2, PTEN, RGS6, TMEM132D, TMX3, WWOX

Column: media-1.xlsx-SuppTable8_COLO829-T2T_cancer_S-Unnamed_7
Genes (21): ANKLE1, ASIC3, CNIH3, DMD, EPHA5, FHIT, GRM8, IMMP2L, ITIH5, LHFPL3, LINGO2, LRRC3B, MACROD2, MAGI2, PMS2, PTEN, RGS6, SRBD1, TMEM132D, TMX3, WWOX

Column: media-1.xlsx-SuppTable11_COLO829-lifted_canc-Unnamed_7; media-1.xlsx-SuppTable16_COLO829-T2T_propose-Unnamed_10
Genes (19): ANKLE1, ASIC3, DMD, FHIT, GRM8, IMMP2L, LARGE1, LHFPL3, LINGO2, LRRC3B, MACROD2, MAGI2, MKRN3, PTEN, PTPRN2, RGS6, TMEM132D, TMX3, WWOX

Column: media-1.xlsx-SuppTable19_POG01022_cancer_SV-Unnamed_11
Genes (60): ACTN2, ADAMTS16, ANAPC5, ANKRD36, ANO2, ARHGAP45, ARHGEF10, ARID3B, BAIAP2L2, BPHL, CD36, CFAP61, DCDC2, DCLK2, DIP2C, DIS3, DYNC2I1, ETS1, FAM120B, FIP1L1, FOXP1, HHAT, IGLL5, KDM2A, LGR6, LHPP, LMF1, LMO1, LRRTM4, MEIOB, MORN1, MRTFA, NCOR1, NCOR2, NXN, PCBP3, PCDH11Y, PIBF1, PKNOX1, PTGIS, PTPRN2, PUM1, RASGRP1, RASSF8, RBM10, RPTOR, SARDH, SCNN1D, SLC10A7, SLC12A7, SLC17A3, SLC24A2, SYT11, TCF3, THAP4, TRPM2, TSNARE1, TWIST2, UBE2L3, YBEY
